Paper: PMC12217985
Source: Rummagene, which extracts columns of genes from supplementary tables. Genes are given as human symbols even where the study used another organism, and not in the table's order.

Column: 12916_2025_4164_MOESM2_ESM.xlsx-Table_S4-Table_S4_mRNA_differential_expression_profiles_between_tissue_samples_from_the_IPA_and_NPA_groups
Genes (390): ABCA12, ABCA13, ABCB1, ACSM3, ADAMTS6, ADH1C, ADH7, ADRA2A, ADRA2C, AGR2, AHNAK2, AKAIN1, AKAP4, ALDH1A1, ALDH1L1, ALOX15, ALPK2, AMDHD1, AMOTL1, ANKDD1B, ANKRD35, ANXA10, ANXA3, APELA, APLN, APOA4, AQP12B, ARHGAP20, ARHGAP22, ARHGAP40, ARID5B, ASB5, ASPN, ATF7IP2, ATP2C2, ATP4A, ATP4B, AVPR1B, B3GLCT, BEND4, BEX5, BMP2, BMP6, BPIFA1, BPIFB1, BSX, C10orf71, C19orf84, C1QA, C1orf54, C2orf80, C4orf50, CACNA1A, CACNA1G, CALB1, CALN1, CAMK2A, CAMK4, CBLIF, CCDC158, CCDC17, CCDC51, CCDC88B, CCL20, CD247, CD5L, CD96, CDH20, CDH22, CDH23, CDH7, CDK1, CDYL2, CEACAM5, CENPW, CES1, CFAP251, CHIA, CIMAP1B, CIMIP1, CLEC10A, CLEC2L, CLMP, CLSTN2, CLTRN, CNKSR2, CNTN5, CNTNAP5, COL11A1, CPNE6, CPZ, CR1, CRACDL, CREB3L3, CSRNP1, CTSE, CXCL1, CXCL17, CXCL6, CYP2A6, CYP2J2, CYP4B1, DACT1, DDIT4, DEFB132, DGKB, DIAPH3, DIMT1, DLGAP2, DOK6, DPPA3, DSCAM, DYDC2, EDN3, ELF4, EPS8L2, ESM1, ESPNL, ESR1, ESR2, EVX1, FABP1, FAM174B, FAM237A, FAM43B, FBN1, FBXO2, FCGBP, FEV, FGD2, FGFBP2, FGFR3, FLRT2, FMC1-LUC7L2, FOSL2, FREM1, FSHB, GABRA3, GABRQ, GALNT13, GAP43, GCNT4, GDPD2, GGTLC2, GHSR, GJB2, GJB6, GKN1, GKN2, GLUD2, GNRHR, GPA33, GPR137C, GPR149, GPR82, GPX2, GRIA1, GRID1, GRIK1, GZMK, H2AC25, HCN1, HCRTR1, HHATL, HOMER2, HS6ST3, HSPB6, HTR1A, HTR1E, IGSF5, IL12B, IL13RA2, IL1R2, INSM2, INTS6L, IRF4, IRS4, IRX3, ISL1, ITGB6, JCHAIN, KANK4, KANTR, KAZN, KCNB2, KCNE4, KCNG4, KCNH5, KCNH6, KCNIP1, KCNJ5, KCNK2, KCTD14, KCTD8, KIAA0408, KLF8, KLHL1, KRT14, KRT17, KRT20, KRT5, KRT6A, LCN2, LEFTY2, LGALS3BP, LGALS4, LGI1, LHX9, LINC02798, LIPF, LPAR3, LRATD1, MAML3, MAP3K19, MAP4K1, MAPK12, MARCHF1, MASP1, MCF2, MEDAG, MGLL, MISP, MMP15, MND1, MSGN1, MSMB, MT-ND3, MT1G, MTFR2, MUC13, MUC16, MUC5AC, MUCL3, MXRA5, MYBPHL, MYH7, MYOD1, NCF1, NDNF, NDST3, NDST4, NEFL, NEFM, NEUROD2, NFIL3, NFKBIA, NHLH2, NINJ1, NKAIN3, NNAT, NPR1, NPW, NPY2R, NRN1L, NTSR1, NWD1, OLFM3, ONECUT1, OPCML, OPRK1, OSBPL1A, PACC1, PCDH18, PCDHB16, PCDHB8, PCDHGB5, PET100, PGA3, PGA4, PGA5, PGC, PHACTR1, PHGR1, PI3, PIGR, PKDCC, PKHD1L1, PKIA, PKIB, PKNOX2, PKP3, PLBD1, PNMA5, PNPLA7, PON3, POU2AF3, POU4F2, PPFIA2, PPM1E, PRKCB, PRKG2, PROM1, PRSS58, PSCA, PTGFR, PTH, PTPRD, PTPRT, RAB27B, RAC3, RAPGEFL1, RASGRF1, RASSF10, RASSF6, RBM34, RBP4, REG1A, REG3A, REG4, RGS4, RGS6, RIPPLY1, RLN2, RNF103-CHMP3, RNF175, RNF182, RP1L1, RTN4RL1, RTP1, S100A2, S100A9, S100P, SAMD11, SAPCD2, SCARA5, SCD, SCIMP, SCN1B, SDK1, SDK2, SERPINB3, SERTM2, SFN, SFRP1, SFTPA1, SH3GL2, SHANK2, SIGLEC12, SLAMF8, SLC16A2, SLC2A12, SLC30A10, SLC35F2, SLC5A8, SLC6A9, SLCO5A1, SLIT3, SLITRK1, SMTNL2, SNTN, SOX14, SPATA31D1, SPRR2F, SREBF1, SSC5D, SST, SUSD4, SYNDIG1L, SYT10, SYT6, SYTL1, TBX19, TBXAS1, TCHH, TFF1, TFF2, THSD7A, TLN2, TMEFF2, TMEM171, TMEM178A, TMEM184A, TMOD1, TMPRSS6, TTC39C, UPK1B, USH2A, UTP14C, VAMP8, VASH2, VAV3, VEGFC, WDR72, WSCD1, ZMAT4, ZNF703, ZNF711, ZNF730, ZNF750, ZNF888
